Gene lists read by software from the paper's tables and supplementary files (Rummagene). Names were converted to human gene symbols, whatever the organism studied; row order is not kept.

Genes (19): ALKBH5, FTO, HNRNPA2B1, HNRNPC, IGF2BP1, IGF2BP2, IGF2BP3, METTL14, METTL3, RBM15, TMT1B, VIRMA, WTAP, YTHDC1, YTHDC2, YTHDF1, YTHDF2, YTHDF3, ZC3H13
Column: 12935_2025_Article_4150.nxml-Table_1-m6A_Modifying_Enzyme

Genes (10): ALKBH5, FTO, IGF2BP3, METTL14, METTL3, TMT1B, VIRMA, YTHDF1, YTHDF2, YTHDF3
Column: 12935_2025_Article_4150.nxml-Table_2-m6A_Modifying_Enzyme

Paper: PMC12870383
